Source: Rummagene, which extracts columns of genes from supplementary tables. Genes are given as human symbols even where the study used another organism, and not in the table's order.

Genes (11): POLR1A, POLR1B, POLR1C, POLR1E, POLR1F, POLR1G, POLR2E, POLR2F, POLR2H, POLR2K, POLR2L
Column: v1.xml-Table_1-Pol_I

Genes (12): POLR2A, POLR2B, POLR2C, POLR2D, POLR2E, POLR2F, POLR2G, POLR2H, POLR2I, POLR2J, POLR2K, POLR2L
Column: v1.xml-Table_1-Pol_II

Paper: PMC3234310
